Paper: PMC13764315
Source: Rummagene, which extracts columns of genes from supplementary tables. Genes are given as human symbols even where the study used another organism, and not in the table's order.

Column: v1.xml-Table_5-TF
Genes (20): EGR1, CEBPD, TBP, ERG, PPARG, STAT2, JUN, BACH1, FOXL2, REL, SMAD1, NR1H3, CEBPA, HIF1A, KLF5, IRF9, MAF, MYCN, POU2F1, POU2F2
